Source: Rummagene, which extracts columns of genes from supplementary tables. Genes are given as human symbols even where the study used another organism, and not in the table's order.

Genes (2072): A2M, ABCA1, ABCA8, ABCG2, ABHD12, ABHD17A, ABHD2, ABL2, ABLIM1, ABRACL, ACAP1, ACE, ACKR1, ACKR3, ACOT7, ACP1, ACP3, ACP5, ACSL1, ACSL4, ACTA2, ACTB, ACTG1, ACTG2, ACTN1, ACTN4, ACTR2, ACVRL1, ADA2, ADAM15, ADAM28, ADAMDEC1, ADAMTS1, ADAMTS4, ADAMTS9, ADAP2, ADCY4, ADD1, ADGRA2, ADGRF5, ADGRG1, ADGRL4, ADI1, ADIRF, ADRB2, AEBP1, AFAP1L1, AFF3, AGR2, AGRN, AGT, AHNAK, AHR, AHSA1, AIF1, AKAP12, AKAP13, AKNA, AKR1B1, AKR1C3, ALCAM, ALDH1A3, ALDH2, ALDOA, ALKBH7, ALOX5, ALOX5AP, ANAPC11, ANGPT2, ANGPTL2, ANKH, ANKRD28, ANKRD37, ANTXR1, ANXA1, ANXA11, ANXA2, ANXA4, ANXA5, ANXA6, AOAH, AOC3, AP1B1, AP1M2, AP1S1, AP1S2, APLP2, APOC1, APOD, APOE, APOLD1, APP, AQP1, AR, AREG, ARF4, ARFGEF3, ARGLU1, ARHGAP1, ARHGAP18, ARHGAP25, ARHGAP29, ARHGAP31, ARHGDIB, ARHGEF12, ARHGEF15, ARHGEF17, ARHGEF2, ARHGEF6, ARHGEF7, ARID5A, ARID5B, ARL15, ARL2, ARL4A, ARL4C, ARL5B, ARL6IP5, ARL8B, ARLN, ARMH1, ARPC1B, ARPC2, ARPC3, ARPC4, ARPC5, ARRB2, ARRDC3, ASAH1, ASAP1, ASPN, ASPSCR1, ATF3, ATOX1, ATP13A3, ATP1A1, ATP1B1, ATP1B3, ATP2B4, ATP5F1B, ATP5F1D, ATP5F1E, ATP5IF1, ATP5MC1, ATP5MC2, ATP5MC3, ATP5ME, ATP5MF, ATP5MG, ATP5MJ, ATP5MK, ATP5PD, ATP5PF, ATP5PO, ATP6AP2, ATP6V0B, ATP6V0D1, ATP6V0E1, ATP6V0E2, ATP6V1B2, ATP6V1F, ATP6V1H, ATXN7L3B, AURKAIP1, AVPI1, AXL, B2M, B3GNT5, B4GALT1, B4GALT5, BACE2, BAG3, BAMBI, BASP1, BATF, BAZ1A, BCAM, BCAT1, BCL2A1, BCL3, BCL6B, BEX2, BEX3, BEX4, BGN, BHLHE40, BHLHE41, BICC1, BID, BIRC3, BLVRA, BLVRB, BMP2K, BMPR1B, BMPR2, BNIP3L, BOC, BRI3, BRINP3, BST2, BTG1, BTG2, BTK, C11orf96, C12orf57, C12orf75, C19orf81, C1QA, C1QB, C1QC, C1QTNF1, C1QTNF4, C1R, C1S, C1orf162, C1orf54, C2, C2CD4B, C3, C3AR1, C5AR1, C6orf15, C6orf62, C8orf82, CACNA2D4, CACYBP, CALB2, CALCRL, CALD1, CALHM6, CALM1, CALM2, CALU, CAMK2B, CAMK2N1, CAMLG, CAP1, CAPG, CAPNS1, CAPZB, CARD16, CARD8, CASP1, CAST, CATSPER1, CAV1, CAV2, CAVIN1, CAVIN2, CAVIN3, CBLN2, CBX1, CBX3, CBX4, CCDC107, CCDC167, CCDC3, CCDC69, CCDC80, CCDC85B, CCDC88A, CCL14, CCL2, CCL20, CCL3, CCL3L1, CCL4, CCL4L2, CCL5, CCN1, CCN2, CCND1, CCND2, CCR1, CCR7, CCRL2, CCT3, CD14, CD151, CD163, CD2, CD200, CD24, CD248, CD27, CD300A, CD302, CD33, CD34, CD37, CD3D, CD3E, CD4, CD40, CD44, CD48, CD52, CD53, CD55, CD59, CD63, CD68, CD69, CD7, CD72, CD74, CD79A, CD79B, CD81, CD82, CD83, CD84, CD86, CD9, CD93, CD99, CDA, CDC37, CDC42EP3, CDC42EP5, CDC42SE2, CDH11, CDH13, CDH5, CDK4, CDKN1A, CDKN1B, CDKN2A, CEBPB, CEBPD, CELF2, CENPV, CENPX, CERCAM, CFD, CFH, CFLAR, CHCHD10, CHMP1B, CHORDC1, CHPF, CHURC1, CIB1, CISD3, CITED4, CKB, CKLF, CKS2, CLDN11, CLDN3, CLDN4, CLDN5, CLDN7, CLEC11A, CLEC14A, CLEC2B, CLEC2D, CLEC7A, CLIC1, CLIC4, CLMN, CLN8, CLU, CMIP, CMTM3, CMTM6, CNFN, CNIH1, CNKSR3, CNN1, CNN3, CNOT6L, CNPY2, CNPY3, CNRIP1, COL10A1, COL12A1, COL14A1, COL15A1, COL16A1, COL18A1, COL1A1, COL1A2, COL3A1, COL4A1, COL4A2, COL5A1, COL5A2, COL6A1, COL6A2, COL6A3, COL8A1, COMMD6, COMP, COMTD1, COPRS, COPZ2, CORO1A, COTL1, COX20, COX4I2, COX5A, COX6A1, COX6C, COX7A1, COX8A, COXFA4L2, COXFA4L3, CPA3, CPE, CPEB4, CPM, CPQ, CPVL, CRABP2, CREBL2, CREBRF, CREG1, CREM, CRIM1, CRIP1, CRIP2, CRISPLD2, CRK, CRTAP, CRYAB, CSF1, CSF1R, CSF2RA, CSF3R, CSGALNACT1, CSPG4, CSRNP1, CSRP1, CSRP2, CST1, CST2, CST3, CST7, CSTA, CSTB, CTHRC1, CTNNA1, CTNNAL1, CTNNB1, CTNNBL1, CTSA, CTSB, CTSC, CTSD, CTSF, CTSH, CTSK, CTSL, CTSS, CTSW, CTSZ, CTXN1, CUTA, CX3CL1, CXADR, CXCL1, CXCL12, CXCL14, CXCL16, CXCL2, CXCL3, CXCL8, CXCR4, CYB5R3, CYBA, CYBB, CYBRD1, CYC1, CYGB, CYP1B1, CYRIA, CYRIB, CYSTM1, CYTH4, CYTIP, CYYR1, DAB2, DBI, DCHS1, DCN, DCXR, DDIT3, DDIT4, DDR2, DDT, DDX17, DDX24, DDX3X, DEDD2, DEK, DEPP1, DERL3, DGKH, DHRS3, DIO2, DIPK2B, DKK3, DLC1, DNAJA1, DNAJA4, DNAJB1, DNAJB4, DNAJB6, DNAJB9, DNAJC12, DNAJC15, DNASE2, DOCK6, DOCK9, DOK2, DPM3, DPY30, DPYSL2, DPYSL3, DRAM1, DRAM2, DRAP1, DSE, DSEL, DSP, DSTN, DUS1L, DUSP1, DUSP10, DUSP14, DUSP2, DUSP23, DUSP4, DUSP5, DUSP6, DYNLT1, DYNLT5, DYSF, EBF1, ECE1, ECM1, ECRG4, ECSCR, EDNRA, EDNRB, EEF1A1, EEF1A2, EEF1B2, EEF2, EFCAB14, EFEMP1, EFEMP2, EFHD1, EFHD2, EFNA1, EFNB2, EGFL7, EGR1, EGR4, EHD1, EHD2, EHD4, EI24, EID1, EIF3G, EIF4A3, EIF4G2, EIF5, ELF1, ELF3, ELK3, ELL2, ELN, ELOB, ELOC, ELOVL5, EMCN, EMILIN1, EMILIN2, EMP1, EMP2, EMP3, ENAH, ENC1, ENG, ENPP2, ENSA, ENTPD1, EPAS1, EPB41L2, EPB41L3, EPCAM, EPHB4, EPS8, EPSTI1, EREG, ERG, ERH, ERRFI1, ESAM, ESD, ESM1, ETFB, ETS1, ETS2, ETV3, EVA1B, EVI2B, EVL, F13A1, F2R, F8, FABP5, FADS3, FAM107A, FAM110B, FAM110D, FAM114A1, FAM167B, FAM171A1, FAM177A1, FAM241A, FAM43A, FAM89B, FAP, FASN, FBLIM1, FBLN1, FBLN2, FBLN5, FBN1, FBXO32, FCER1G, FCGR1A, FCGR2A, FCGR2B, FCGR3A, FCGRT, FCN1, FCRL5, FDX1, FERMT2, FERMT3, FEZ2, FGD5, FGFR1, FGL2, FGR, FHL1, FHL2, FIBIN, FILIP1, FILIP1L, FKBP10, FKBP11, FKBP1A, FKBP4, FKBP9, FLI1, FLNA, FLNB, FLT1, FLT4, FMNL1, FMNL2, FMOD, FN1, FNIP2, FOLH1, FOLR2, FOS, FOSB, FOSL2, FOXA1, FOXC1, FOXC2, FOXP1, FOXS1, FPR1, FPR3, FRMD4B, FRYL, FRZB, FSCN1, FSTL1, FSTL3, FTH1, FTL, FUCA1, FUOM, FXYD1, FXYD3, FXYD5, FXYD6, FYB1, FYN, FZD4, G0S2, GAA, GABARAPL1, GADD45B, GADD45G, GAL3ST4, GALC, GAMT, GARRE1, GAS6, GASK1B, GATA2, GBP2, GBP4, GCSAML, GDF15, GEM, GFOD1, GGCT, GGT5, GIMAP1, GIMAP4, GIMAP6, GIMAP7, GJA1, GJA4, GK, GLA, GLIPR1, GLO1, GLRX, GLT8D2, GLUL, GM2A, GMFG, GMNN, GMPR, GNA13, GNA15, GNAI2, GNAQ, GNAS, GNB1, GNG11, GNG5, GNG7, GNPTAB, GNS, GPBP1, GPM6A, GPNMB, GPR137B, GPR183, GPR34, GPR65, GPRC5C, GPSM3, GPX1, GPX3, GPX4, GPX8, GRAP2, GRB10, GRB2, GRINA, GRN, GSN, GSTO1, GTF2H5, GUCY1A1, GUCY1B1, GUK1, GYPC, GZMM, H1-10, H1-2, H2AC25, H2AJ, H3-3A, H3-3B, HAMP, HAPLN3, HAVCR2, HBEGF, HCFC1R1, HCK, HCLS1, HCST, HDAC7, HDC, HDLBP, HEBP2, HEG1, HERPUD1, HES1, HES4, HES6, HEXA, HEXB, HEXIM1, HEY1, HEY2, HEYL, HHEX, HIC1, HIF1A, HIGD1B, HINT1, HIPK3, HLA-A, HLA-B, HLA-C, HLA-DMA, HLA-DMB, HLA-DOA, HLA-DPA1, HLA-DPB1, HLA-DQA1, HLA-DQA2, HLA-DQB1, HLA-DRA, HLA-DRB1, HLA-DRB5, HLA-E, HMGB2, HMGB3, HMGN1, HMGN2, HMOX1, HNMT, HNRNPAB, HOOK2, HOPX, HOXB13, HOXD9, HPGD, HPGDS, HPN, HS3ST1, HSP90AA1, HSP90AB1, HSPA12B, HSPA1A, HSPA1B, HSPA5, HSPA6, HSPA8, HSPB1, HSPB6, HSPE1, HSPG2, HSPH1, HTRA1, HTRA3, HYAL2, ICAM1, ICAM2, ICAM3, ICAM4, ID1, ID2, ID3, ID4, IDH2, IDS, IER2, IER3, IER5, IER5L, IFI16, IFI27, IFI27L2, IFI30, IFI44L, IFITM1, IFITM2, IFITM3, IFNGR1, IFNGR2, IGF1, IGFBP2, IGFBP3, IGFBP4, IGFBP5, IGFBP6, IGFBP7, IGSF6, IL10, IL10RA, IL13RA1, IL16, IL18, IL18R1, IL1B, IL1R1, IL1RN, IL2RA, IL2RG, IL32, IL33, IL33R, IL3RA, IL4I1, IL4R, IL6ST, IL7R, ILK, INAFM1, INHBA, INHBB, INMT, INSIG1, INSR, IPO11, IQGAP1, IQGAP2, IRAG1, IRF1, IRF7, IRF8, ISG15, ISG20, ISLR, ISYNA1, ITGA1, ITGA5, ITGA6, ITGA7, ITGAM, ITGAV, ITGAX, ITGB1, ITGB2, ITGB4, ITGBL1, ITIH5, ITM2A, ITM2B, ITM2C, ITPKC, ITPRID2, ITPRIP, IVNS1ABP, JAG1, JAG2, JAK1, JAM2, JAML, JCAD, JCHAIN, JMJD1C, JPT1, JSRP1, JUN, JUNB, JUND, KANK2, KANK3, KCNE4, KCNMA1, KCNMB1, KCNN3, KCTD12, KDM6B, KDR, KIAA0040, KIF5C, KIT, KLF2, KLF4, KLF5, KLF6, KLF7, KLF9, KLK2, KLK3, KLRG1, KMO, KMT2E, KRT18, KRT19, KRT8, KRTCAP3, KTN1, KYNU, LAGE3, LAIR1, LAMA4, LAMA5, LAMB1, LAMB2, LAMC1, LAMP1, LAMP2, LAMTOR2, LAP3, LAPTM4A, LAPTM5, LASP1NB, LAT, LAT2, LBH, LCP1, LCP2, LDB2, LDHA, LDHB, LDLR, LDLRAD4, LEO1, LEPR, LEPROT, LEPROTL1, LGALS1, LGALS2, LGALS3, LGALS3BP, LGALS9, LGI4, LGMN, LHFPL2, LHFPL6, LIF, LIFR, LILRB2, LILRB3, LILRB4, LIMA1, LIMCH1, LIMD2, LIMS1, LIMS2, LIPA, LITAF, LMCD1, LMNA, LMO2, LMO4, LMOD1, LOXL1, LPAR6, LPP, LPXN, LRATD1, LRP1, LRRC32, LRRC8A, LRRFIP1, LSM3, LSM4, LSM5, LSM7, LSP1, LSR, LST1, LTB, LTBP1, LTBP2, LTBP3, LTBP4, LTC4S, LUM, LUZP1, LXN, LY86, LY9, LY96, LYN, LYZ, M6PR, MACF1, MACROH2A1, MAF, MAFB, MAFF, MAGED2, MAGEF1, MAGI1, MAL2, MALL, MANF, MAOB, MAP1A, MAP1B, MAP2K2, MAP2K3, MAP3K11, MAP3K13, MAP3K20, MAP3K7CL, MAP3K8, MAP4, MAP4K4, MAPK1, MAPK3, MAPK6, MARCHF1, MARCKS, MARCKSL1, MAST4, MATN2, MBNL1, MBNL2, MBOAT2, MCAM, MCL1, MCRIP1, MCTP1, MDH2, MDK, MEA1, MECOM, MEF2A, MEF2C, MEIS2, MESP1, MEST, METRNL, METTL21A, MFAP2, MFAP4, MFAP5, MFGE8, MFSD1, MGAT1, MGAT4A, MGLL, MGP, MGST2, MGST3, MICOS10, MICOS13, MIDN, MIEN1, MIF, MITF, MLEC, MLPH, MMP14, MMP19, MMP2, MMP23B, MMP7, MMP9, MMRN2, MNDA, MOB1A, MORF4L1, MOXD1, MPC2, MPEG1, MPP1, MPRIP, MRC1, MRC2, MRPL12, MRPL14, MRPL41, MRPL55, MRPL57, MRPS21, MRPS26, MRPS33, MRPS6, MRTFB, MS4A1, MS4A2, MS4A4A, MS4A6A, MS4A7, MSC, MSN, MSR1, MSRA, MSRB3, MSX1, MT-ATP6, MT-ND3, MT1E, MT1F, MT1M, MT2A, MTUS1, MXD1, MXRA5, MXRA7, MXRA8, MYADM, MYC, MYCT1, MYH11, MYH9, MYL12A, MYL12B, MYL6, MYL6B, MYL9, MYLIP, MYLK, MYO10, MYO1B, MYO1C, MYO1F, MYO6, MYO9B, MZB1, MZT2A, MZT2B, NABP1, NAGK, NAMPT, NAXE, NBEAL1, NBL1, NCF1, NCF2, NCF4, NCKAP1, NCKAP1L, NCOA4, NCOA7, NCOR2, NDEL1, NDN, NDRG1, NDRG2, NDST1, NDUFAF8, NDUFB11, NDUFB2, NDUFB4, NDUFB9, NDUFS6, NDUFV3, NECTIN2, NEDD9, NENF, NES, NEXN, NFAT5, NFATC1, NFE2L2, NFIA, NFIB, NFIC, NFIL3, NFIX, NFKB1, NFKB2, NFKBIA, NFKBID, NFKBIZ, NHERF2, NHP2, NICOL1, NID1, NINJ1, NKG7, NKX3-1, NLRP3, NME1, NME4, NNMT, NOP53, NOSTRIN, NOTCH1, NOTCH3, NOTCH4, NPC2, NPDC1, NPL, NQO2, NR1H3, NR2F1, NR2F2, NR3C1, NR4A1, NR4A2, NR4A3, NREP, NRN1, NRP1, NRP2, NSMCE1, NT5DC2, NTRK1, NTRK2, NUAK1, NUCB1, NUCKS1, NUPR1, OAF, OAZ1, OAZ2, OCIAD2, ODC1, OGFRL1, OLFM1, OLFML2B, OLFML3, OLR1, OPTN, OSBPL1A, OSM, OSTF1, OTOA, OTUD1, P4HB, PA2G4, PABPC1, PAFAH1B3, PAG1, PAK1, PALLD, PALMD, PAM, PAPSS1, PARP1, PARP14, PARVA, PARVG, PBX1, PCBD1, PCDH17, PCDH7, PCGF2, PCMTD1, PCOLCE, PCSK1N, PDCD4, PDCD5, PDCL3, PDE4A, PDE4B, PDE4DIP, PDE5A, PDGFA, PDGFRA, PDGFRB, PDGFRL, PDK4, PDLIM1, PDLIM2, PDLIM3, PDLIM4, PDLIM5, PDLIM7, PDPN, PEA15, PEBP1, PECAM1, PEG10, PERP, PFKFB3, PFN1, PFN2, PGF, PHACTR1, PHACTR2, PHF20, PHF6, PHLDA1, PHLDA2, PHLDA3, PHLDB1, PICALM, PIK3AP1, PIK3C2A, PIK3R3, PILRA, PIM2, PIM3, PINK1, PKIB, PKIG, PKP4, PLA2G7, PLAAT4, PLAC8, PLAC9, PLAT, PLAU, PLAUR, PLBD1, PLCB1, PLD3, PLEC, PLEK, PLEKHA1, PLEKHB2, PLEKHF2, PLEKHG1, PLEKHJ1, PLEKHO1, PLGRKT, PLIN2, PLK2, PLK3, PLN, PLP2, PLPP1, PLPP2, PLPP3, PLS3, PLTP, PLVAP, PLXDC1, PLXDC2, PLXNA2, PLXNC1, PLXND1, PMEPA1, PMP22, PNP, PNRC1, PODN, PODXL, PODXL2, POLD2, POLR2H, POLR2I, POSTN, POU2F2, PPA1, PPDPF, PPFIBP1, PPIC, PPIF, PPM1F, PPP1R12A, PPP1R12B, PPP1R14A, PPP1R14B, PPP1R15A, PPP1R18, PPP1R1B, PPP1R2, PPP2R5C, PPP3CA, PPT1, PRAC1, PRCP, PRDM1, PRDX1, PRDX2, PRDX4, PRELP, PREX2, PRKCH, PRKG1, PRMT1, PRNP, PROCR, PRR13, PRRX1, PRRX2, PRSS23, PRXL2A, PSAP, PSMB1, PSMB5, PSMB8, PSMB9, PSME2, PTAFR, PTEN, PTGDS, PTGER4, PTGS1, PTGS2, PTK2, PTMA, PTMS, PTN, PTOV1, PTP4A3, PTPN1, PTPN12, PTPN14, PTPN7, PTPRB, PTPRC, PTPRE, PTPRG, PTPRM, PTPRN2, PTTG1IP, PXDN, PXMP2, PXN, PYCARD, PYCR1, QKI, RAB11A, RAB13, RAB20, RAB25, RAB27B, RAB31, RAB32, RAB34, RAB3IP, RAB4A, RAB5C, RAB7A, RABAC1, RAC1, RAC2, RACK1, RAI14, RALB, RAMP1, RAMP2, RAMP3, RAN, RANBP1, RAP1A, RAPGEF1, RAPGEF5, RARRES1, RARRES2, RASD1, RASGEF1B, RASGRP2, RASGRP3, RASIP1, RASL12, RASSF4, RASSF5, RB1, RBBP8, RBM39, RBM47, RBMS1, RBMS2, RBP1, RBP5, RBP7, RBPMS, RCAN1, RCAN2, RCN2, RCN3, RDX, REL, RELB, RENBP, RERG, RERGL, RETREG1, REX1BD, RGCC, RGL2, RGS1, RGS10, RGS13, RGS16, RGS2, RGS3, RGS5, RHBDD2, RHBDF2, RHEX, RHOA, RHOB, RHOC, RHOF, RHOG, RHOH, RHOJ, RHOQ, RHOU, RILPL2, RNASE1, RNASE6, RNASEH2C, RNASET2, RND1, RND3, RNF13, RNF130, RNF144B, RNF145, RNF149, RNF213, RNH1, ROBO4, ROCK1, RORB, RPA3, RPL12, RPL23, RPL23A, RPL27, RPL27A, RPL34, RPL36, RPL36AL, RPL37A, RPL38, RPLP0, RPLP2, RPN2, RPS10, RPS15, RPS15A, RPS17, RPS18, RPS2, RPS20, RPS25, RPS26, RPS27, RPS27L, RPS29, RPS4X, RPS5, RPS6KA2, RPS6KA3, RRAD, RRAS, RRBP1, RSU1, RTL8C, RUNX3, S100A10, S100A11, S100A13, S100A16, S100A4, S100A6, S100A8, S100A9, S1PR1, S1PR3, SAMHD1, SAMSN1, SARAF, SASH1, SAT1, SAV1, SBDS, SCAMP2, SDC2, SDC3, SDCBP, SDF2L1, SDS, SDSL, SEC11A, SEC11C, SEC14L1, SELE, SELENOF, SELENOH, SELENOK, SELENOM, SELENON, SELENOP, SELENOT, SELENOW, SELP, SEMA3C, SEMA3F, SEMA6B, SEPTIN1, SEPTIN11, SEPTIN4, SEPTIN7, SERINC2, SERINC3, SERPINA1, SERPINB1, SERPINB6, SERPINB9, SERPINE1, SERPINE2, SERPINF1, SERPING1, SERPINH1, SERTAD1, SET, SEZ6L2, SF3B6, SFN, SFRP1, SFRP2, SFRP4, SGCA, SGIP1, SGK1, SGPL1, SH2B3, SH3BGRL, SH3BGRL3, SH3BP5, SH3GLB1, SH3PXD2A, SHANK3, SHC1, SHE, SHISA5, SHROOM4, SIGLEC1, SIGLEC10, SINHCAF, SIRPA, SIVA1, SKAP1, SKAP2, SKIL, SKP1, SLA, SLAMF8, SLBP, SLC15A3, SLC16A10, SLC16A3, SLC18A2, SLC1A3, SLC25A39, SLC25A4, SLC26A2, SLC2A3, SLC2A6, SLC31A2, SLC38A11, SLC38A2, SLC40A1, SLC43A2, SLC43A3, SLC44A1, SLC44A2, SLC45A3, SLC7A5, SLC7A7, SLCO2A1, SLCO2B1, SLCO3A1, SLFN5, SLIRP, SLIT3, SLPI, SMAP2, SMC2, SMIM22, SMIM26, SMIM3, SMS, SMTN, SMYD3, SNAI2, SNCG, SNN, SNRK, SNRPB, SNRPD1, SNRPE, SNRPF, SNTB2, SNX10, SNX3, SOCS1, SOCS3, SOD1, SOD2, SOD3, SORBS2, SORBS3, SORL1, SORT1, SOX17, SOX18, SOX4, SOX7, SOX9, SPARC, SPARCL1, SPATS2L, SPCS3, SPDEF, SPHK1, SPI1, SPINT1, SPINT2, SPOCK1, SPOCK2, SPON2, SPP1, SPRY1, SPRY4, SPTAN1, SPTBN1, SQSTM1, SRGN, SRP14, SRP9, SRPX2, SRSF7, SRSF9, SSPN, SSR4, ST3GAL6, STAB1, STAT1, STC1, STEAP1, STEAP2, STING1, STK17A, STK17B, STK4, STMN1, STMP1, STOM, STOML2, STX11, STX4, STX7, STXBP2, SULF1, SULF2, SVIL, SVIP, SVOPL, SWAP70, SYAP1, SYNE1, SYNE2, SYNE4, SYNJ2, SYNPO, SYNPO2, SYT1, TACC1, TACSTD2, TAGAP, TAGLN, TAGLN2, TAMALIN, TAPBP, TAX1BP3, TBC1D1, TBCA, TBX2, TBX3, TBXAS1, TCEAL7, TCEAL9, TCF21, TCF4, TCF7L1, TCIM, TCN2, TDRD3, TEK, TENT5A, TESC, TESPA1, TET2, TFEC, TFF3, TFPI, TFRC, TGFB1, TGFB1I1, TGFBI, TGFBR2, TGFBR3, TGIF1, TGM2, THAP2, THBD, THBS1, THBS2, THBS4, THEMIS2, THSD7A, THY1, TIE1, TIFA, TIMM13, TIMP1, TIMP2, TIMP3, TINAGL1, TJP1, TLN1, TLR2, TLR4, TM4SF1, TM4SF18, TM6SF1, TM7SF2, TMBIM6, TMC4, TMC5, TMCC3, TMEFF2, TMEM109, TMEM119, TMEM134, TMEM141, TMEM147, TMEM154, TMEM156, TMEM176A, TMEM176B, TMEM204, TMEM233, TMEM238, TMEM243, TMEM255B, TMEM273, TMEM47, TMEM54, TMEM88, TMEM98, TMOD3, TMPRSS2, TMSB10, TMSB4X, TMTC1, TNF, TNFAIP2, TNFAIP3, TNFAIP6, TNFAIP8, TNFRSF10D, TNFRSF12A, TNFRSF14, TNFRSF1B, TNFRSF4, TNFSF10, TNFSF12, TNFSF13B, TNS1, TNS2, TP53I11, TP53I3, TPD52, TPD52L1, TPM1, TPM2, TPM3, TPM4, TPP1, TPPP3, TPSAB1, TPSB2, TPSD1, TPST2, TPT1, TRAF1, TRAF4, TREM2, TRIB1, TRIM56, TRIOBP, TRIP6, TRIR, TSC22D1, TSC22D3, TSEN34, TSEN54, TSHZ2, TSPAN1, TSPAN13, TSPAN18, TSPAN4, TSPAN7, TSPAN8, TSPO, TSTD1, TTI1, TTYH3, TUBA1A, TUBA1B, TUBA1C, TUBA4A, TUBB, TUBB4B, TUBB6, TXNIP, TYMP, TYROBP, UACA, UBA7, UBB, UBE2B, UBE2J1, UBE2M, UBE2S, UCP2, UGCG, UNC5B, UPP1, UQCC2, UQCC3, UQCR10, UQCR11, UQCRFS1, UQCRH, UQCRQ, UTRN, UTS2, VAMP5, VAMP8, VASH1, VAT1, VCAM1, VCAN, VCL, VEGFA, VEGFB, VEGFC, VIM, VKORC1, VMO1, VOPP1, VPREB3, VPS37B, VSIG4, VSIR, VWA1, VWA5A, VWF, WARS1, WAS, WASF2, WDR1, WDR74, WFDC1, WFDC2, WIPF1, WNT2, WSB1, WTAP, WTIP, WWTR1, XAF1, XBP1, YBX3, YES1, YIPF6, YPEL2, YPEL5, YWHAE, YWHAH, YWHAQ, ZBTB20, ZBTB38, ZC3H12A, ZC3HAV1, ZCCHC24, ZEB1, ZEB2, ZFAND2A, ZFAND5, ZFHX3, ZFP36, ZFP36L1, ZFP36L2, ZG16B, ZMAT3, ZNF267, ZNF331, ZNF385A, ZNF385B, ZNF385D, ZNF521, ZNF593, ZNF703, ZYX
Column: aging-16-205599-s002.xlsx-Marker_table-gene

Genes (789): A2M, ABL2, ACKR1, ACP3, ACP5, ACSL4, ACTA2, ACTB, ACTG2, ACTN1, ACTN4, ACVRL1, ADA2, ADAM15, ADAMTS1, ADAMTS4, ADAMTS9, ADGRF5, ADGRL4, ADIRF, AEBP1, AGR2, AGT, AIF1, AKAP12, AKR1B1, ALOX5, ALOX5AP, ANGPT2, ANXA1, ANXA2, ANXA5, APOC1, APOD, APOE, APOLD1, APP, AQP1, AR, AREG, ARHGAP29, ARHGDIB, ARL4C, ARPC1B, ARPC3, ASAH1, ASPN, ATF3, ATOX1, ATP1B3, ATP5F1E, ATP5ME, B2M, B4GALT5, BCAM, BCL2A1, BEX3, BGN, BHLHE40, BIRC3, BMPR2, BST2, BTG1, BTK, C11orf96, C12orf75, C1QA, C1QB, C1QC, C1QTNF1, C1R, C1S, C1orf162, C2CD4B, C3, C3AR1, C5AR1, C6orf15, CACYBP, CALB2, CALCRL, CALD1, CAMK2N1, CAPG, CAV1, CAV2, CAVIN1, CAVIN3, CCDC3, CCDC80, CCDC85B, CCL14, CCL2, CCL20, CCL3, CCL3L1, CCL4, CCL4L2, CCL5, CCN1, CCN2, CCR7, CCRL2, CD14, CD151, CD163, CD2, CD24, CD34, CD37, CD3D, CD3E, CD4, CD44, CD48, CD52, CD53, CD59, CD63, CD68, CD69, CD7, CD74, CD79A, CD81, CD82, CD83, CD84, CD93, CD99, CDC42EP3, CDH11, CDH5, CDKN1A, CEBPB, CEBPD, CFD, CFH, CFLAR, CHMP1B, CKB, CKLF, CLDN3, CLDN4, CLDN5, CLDN7, CLEC14A, CLEC2B, CLEC2D, CLEC7A, CLU, CNN1, CNN3, CNRIP1, COL14A1, COL15A1, COL18A1, COL1A1, COL1A2, COL3A1, COL4A1, COL4A2, COL5A1, COL5A2, COL6A1, COL6A2, COL6A3, COL8A1, COMP, CORO1A, COTL1, COX4I2, COX7A1, COXFA4L2, COXFA4L3, CPA3, CPE, CPVL, CREG1, CREM, CRIP1, CRIP2, CRISPLD2, CRYAB, CSF1, CSF1R, CSRP1, CSRP2, CST1, CST3, CST7, CSTA, CSTB, CTHRC1, CTSA, CTSB, CTSC, CTSD, CTSH, CTSK, CTSL, CTSS, CTSZ, CXCL14, CXCL16, CXCL2, CXCL3, CXCL8, CXCR4, CYB5R3, CYBA, CYBB, CYBRD1, CYGB, CYTIP, CYYR1, DAB2, DCN, DDIT4, DEPP1, DERL3, DIO2, DIPK2B, DKK3, DLC1, DOK2, DPYSL2, DSTN, DUSP1, DUSP10, DUSP2, DUSP23, DUSP4, DUSP6, ECE1, ECRG4, ECSCR, EFEMP1, EFEMP2, EFHD1, EFNA1, EFNB2, EGFL7, EHD1, EHD2, ELF3, ELK3, ELL2, ELN, EMCN, EMILIN1, EMP1, EMP3, ENG, ENPP2, EPAS1, EPCAM, EPS8, EREG, ESAM, ESM1, ETS2, F13A1, F2R, FAM110B, FAM167B, FAM177A1, FBLN1, FBN1, FCER1G, FCGR1A, FCGR2A, FCGR3A, FCGRT, FCN1, FDX1, FGL2, FHL2, FILIP1L, FKBP11, FKBP1A, FLNA, FLT1, FN1, FNIP2, FOLR2, FOS, FOSB, FPR3, FRZB, FSTL1, FTH1, FTL, FXYD1, FXYD3, FXYD5, FYB1, G0S2, GADD45B, GATA2, GDF15, GEM, GGT5, GJA1, GJA4, GLUL, GM2A, GMFG, GNAI2, GNG11, GPNMB, GPR183, GPR34, GPR65, GPSM3, GRAP2, GRN, GSN, GZMM, HCFC1R1, HCLS1, HCST, HDC, HEG1, HERPUD1, HES4, HEY1, HIGD1B, HLA-A, HLA-B, HLA-C, HLA-DMA, HLA-DMB, HLA-DPA1, HLA-DPB1, HLA-DQA1, HLA-DQA2, HLA-DQB1, HLA-DRA, HLA-DRB1, HLA-DRB5, HLA-E, HMOX1, HPGD, HPGDS, HSP90AA1, HSPA1A, HSPA5, HSPA6, HSPB1, HSPG2, HTRA1, HTRA3, HYAL2, ICAM1, ICAM2, ICAM4, ID1, ID2, ID4, IER3, IFI27, IFITM2, IFITM3, IGFBP3, IGFBP4, IGFBP5, IGFBP6, IGFBP7, IGSF6, IL10, IL18, IL1B, IL1RN, IL2RG, IL32, IL33, IL33R, IL3RA, IL6ST, IL7R, ILK, INAFM1, INHBA, INSIG1, INSR, IRF1, ISG20, ISLR, ITGA5, ITGA6, ITGAX, ITGB1, ITGB2, ITGBL1, ITM2A, ITM2B, JAM2, JCHAIN, JUN, JUNB, KANK2, KCNE4, KCTD12, KDM6B, KDR, KIT, KLF2, KLF4, KLF6, KLK2, KLK3, KRT18, KRT19, KRT8, LAIR1, LAMA4, LAPTM5, LAT, LAT2, LBH, LCP2, LDB2, LEO1, LEPROTL1, LGALS1, LGALS2, LGALS3, LGALS3BP, LGALS9, LGMN, LHFPL6, LIF, LIFR, LILRB4, LIMS1, LIMS2, LIPA, LITAF, LMCD1, LMNA, LMO2, LMOD1, LPP, LRP1, LSP1, LST1, LTB, LTBP1, LTBP2, LTBP4, LTC4S, LUM, LY86, LY96, LYZ, MAFB, MAOB, MAP1B, MAP3K20, MAP3K7CL, MAP3K8, MAPK6, MARCKSL1, MCAM, MDK, MEF2C, MFAP4, MFAP5, MFGE8, MFSD1, MGAT1, MGP, MGST2, MGST3, MIDN, MMP19, MMP2, MMP7, MMP9, MMRN2, MPEG1, MRC2, MS4A1, MS4A2, MS4A4A, MS4A6A, MS4A7, MSN, MSR1, MSRA, MT-ATP6, MT1E, MT1M, MT2A, MTUS1, MXD1, MXRA8, MYH11, MYH9, MYL6, MYL9, MYLK, MZB1, NAMPT, NBL1, NCOA7, NCOR2, NFIB, NFKB1, NFKBIA, NFKBID, NFKBIZ, NHERF2, NINJ1, NKG7, NNMT, NOP53, NOTCH3, NOTCH4, NPC2, NPDC1, NR2F1, NR2F2, NR4A2, NR4A3, NRP1, NRP2, NSMCE1, NTRK2, NUAK1, ODC1, OLFML3, OLR1, OSTF1, PALLD, PALMD, PCDH17, PCOLCE, PCSK1N, PDE4B, PDGFA, PDGFRB, PDLIM1, PDLIM2, PDLIM3, PDLIM4, PDLIM5, PDLIM7, PECAM1, PERP, PFN1, PGF, PHACTR1, PLAC8, PLAC9, PLAU, PLAUR, PLD3, PLEK, PLIN2, PLK3, PLN, PLPP3, PLS3, PLTP, PLVAP, PLXDC1, PLXND1, PMP22, PNRC1, PODXL, POSTN, PPDPF, PPIC, PPIF, PPP1R14A, PPP1R2, PRAC1, PRCP, PRDX2, PRELP, PRNP, PRRX1, PRSS23, PSAP, PTGS1, PTGS2, PTN, PTP4A3, PTPRB, PTPRC, PYCARD, RAB20, RAB34, RAC2, RACK1, RAMP2, RAMP3, RARRES2, RASGEF1B, RASSF4, RASSF5, RBM47, RBP1, RBP7, RBPMS, RCAN1, RCAN2, REL, RERGL, RGCC, RGS1, RGS10, RGS13, RGS16, RGS2, RGS3, RGS5, RHEX, RHOC, RHOG, RHOH, RNASE1, RNASE6, RNASET2, RND1, RNF130, RNF145, RORB, RPL36AL, RPS29, RRAD, RRAS, S100A11, S100A13, S100A16, S100A4, S100A6, S100A8, S100A9, SAMSN1, SARAF, SAT1, SDCBP, SDS, SEC14L1, SELE, SELENOK, SELENOM, SELENOP, SELENOW, SEPTIN7, SERPINA1, SERPINE1, SERPINE2, SERPINF1, SERPING1, SERPINH1, SERTAD1, SFRP1, SFRP2, SFRP4, SGK1, SH3BGRL, SH3BGRL3, SH3BP5, SLA, SLC15A3, SLC18A2, SLC2A3, SLC40A1, SLCO2A1, SLCO2B1, SLPI, SMYD3, SNCG, SOCS1, SOCS3, SOD1, SOD2, SOD3, SORBS2, SOX4, SOX7, SPARC, SPARCL1, SPI1, SPINT2, SPOCK2, SPON2, SPP1, SPRY1, SPTBN1, SRGN, SRSF7, SSPN, SSR4, STAB1, STC1, STMN1, STOM, STX11, STXBP2, SULF1, SVOPL, SWAP70, SYNPO, SYNPO2, TACSTD2, TAGLN, TBX2, TCEAL9, TCF4, TDRD3, TFF3, TGFB1I1, TGFBI, TGFBR2, TGM2, THAP2, THBD, THBS2, THBS4, THSD7A, THY1, TIE1, TIMM13, TIMP1, TIMP2, TIMP3, TINAGL1, TLN1, TM4SF1, TM4SF18, TMEFF2, TMEM176A, TMEM176B, TMEM233, TMEM238, TMEM255B, TMEM88, TMSB10, TMSB4X, TNF, TNFAIP3, TNFAIP8, TNFRSF1B, TNFSF13B, TNS1, TPM1, TPM2, TPM4, TPP1, TPPP3, TPSAB1, TPSB2, TREM2, TSC22D1, TSC22D3, TSPAN4, TSPAN7, TSPAN8, TSTD1, TUBA4A, TXNIP, TYMP, TYROBP, UBE2S, UCP2, VAMP5, VAMP8, VCAM1, VCAN, VCL, VIM, VPREB3, VSIG4, VWA1, VWA5A, VWF, WFDC1, WFDC2, WWTR1, YBX3, YPEL5, ZFP36, ZFP36L1, ZFP36L2
Column: aging-16-205599-s002.xlsx-Topmarkers-gene

Genes (684): A2M, ABL2, ACKR1, ACP1, ACP3, ACP5, ACTA2, ACTB, ACTG1, ACTG2, ACTN1, ADAMTS1, ADI1, ADIRF, AEBP1, AGR2, AGT, AHNAK, AIF1, AKAP13, AKR1B1, ALDOA, ALOX5AP, ANAPC11, ANGPT2, ANXA1, ANXA2, ANXA5, APOC1, APOD, APOE, AQP1, AR, AREG, ARHGDIB, ARPC1B, ARPC2, ASAH1, ASPSCR1, ATOX1, ATP1B3, ATP5F1B, ATP5F1D, ATP5F1E, ATP5MC1, ATP5MC2, ATP5MC3, ATP5ME, ATP5MF, ATP5MG, ATP5MJ, ATP5MK, ATP5PF, ATP5PO, ATP6V0E2, ATXN7L3B, AXL, B2M, BAALC, BAG3, BAMBI, BCL2A1, BEX2, BEX3, BGN, BHLHE40, BIRC3, BST2, C11orf96, C19orf81, C1QA, C1QB, C1QC, C1R, C1S, C1orf162, C3, C5AR1, C6orf15, CALD1, CAMK2N1, CAPG, CAV1, CAVIN1, CAVIN3, CBX3, CCDC167, CCDC80, CCL2, CCL20, CCL3, CCL3L1, CCL4, CCL4L2, CCN1, CCN2, CCNG2, CCT3, CD14, CD163, CD2, CD24, CD3D, CD3E, CD4, CD44, CD59, CD63, CD68, CD7, CD74, CD83, CD93, CD99, CDKN1A, CDKN2A, CEBPB, CEBPD, CENPV, CENPX, CFD, CFLAR, CHMP1B, CKB, CLDN3, CLDN4, CLDN5, CLDN7, CLU, CNPY2, COL15A1, COL18A1, COL1A1, COL1A2, COL3A1, COL4A1, COL4A2, COL5A1, COL6A1, COL6A2, COL6A3, COL8A1, COMP, COMTD1, COX20, COX6A1, COX6C, COX7A1, COXFA4L2, COXFA4L3, CPA3, CRABP2, CREG1, CRIP2, CRTAP, CRYAB, CSF1R, CSRP1, CST1, CST3, CSTB, CTHRC1, CTSB, CTSC, CTSD, CTSH, CTSK, CTSL, CTSS, CTSZ, CUTA, CXCL12, CXCL14, CXCL16, CXCL2, CXCL3, CXCL8, CXCL9, CXCR4, CYBA, CYBB, CYGB, DAB2, DCN, DCXR, DDT, DIO2, DKK3, DLX5, DNAJA4, DNAJB1, DNAJB4, DPYSL2, DSEL, DUS1L, DUSP1, DUSP6, EEF1A2, EEF2, EFEMP1, EFEMP2, EGR1, EGR4, EHD1, ELF3, ELL2, ELN, ELOB, EMP1, EMP3, ENG, ENSA, EPAS1, EPCAM, EREG, ESM1, EZR, F13A1, F2R, FABP5, FAM110B, FAM89B, FBLN1, FCER1G, FCGR2A, FCGR3A, FCGRT, FGL2, FILIP1L, FLNA, FLT1, FN1, FOLH1, FOLR2, FOS, FOSB, FOSL2, FOXA1, FRZB, FSTL1, FTH1, FTL, FXYD3, FXYD5, G0S2, GADD45B, GADD45G, GAMT, GAS6, GDF15, GEM, GGT5, GLUL, GNAI2, GNG11, GPM6A, GPNMB, GPR183, GPX3, GRN, GSN, GSTO1, GTF2H5, GYPC, H1-10, H1-2, H2AC25, H2AC6, H3-3A, HCFC1R1, HEBP2, HINT1, HLA-A, HLA-B, HLA-C, HLA-DMA, HLA-DMB, HLA-DPA1, HLA-DPB1, HLA-DQA1, HLA-DQA2, HLA-DQB1, HLA-DRA, HLA-DRB1, HLA-DRB5, HLA-E, HMGB3, HMGN1, HMOX1, HOXB13, HPGDS, HPN, HSPA1A, HSPA1B, HSPA6, HSPB1, HSPG2, HSPH1, HTRA1, ICAM1, ID2, IDH2, IER3, IER5, IFI27, IFI27L2, IFITM2, IFITM3, IGFBP3, IGFBP4, IGFBP5, IGFBP6, IGFBP7, IGSF6, IL18, IL1B, IL6, INHBA, INSIG1, ISG15, ISLR, ITGB1, ITGB2, ITM2B, JPT1, JUNB, KCTD12, KDM6B, KLF4, KLF6, KLK1, KLK2, KLK3, KRT18, KRT19, KRT8, KRTCAP3, LAGE3, LAIR1, LAMA4, LAPTM5, LCP2, LGALS1, LGALS3, LGALS3BP, LGALS9, LGMN, LHFPL6, LILRB4, LIMS1, LIPA, LITAF, LMNA, LRP1, LSM4, LSM5, LSM7, LST1, LTB, LTBP4, LTC4S, LUM, LY96, LYZ, MAFB, MAFF, MAL2, MAP2K2, MAP3K8, MARCKSL1, MCAM, MDK, MEF2C, MESP1, MFAP4, MFGE8, MFSD1, MGAT1, MGP, MMP19, MMP2, MMP9, MPC2, MRPL12, MRPL14, MRPL41, MRPS26, MRPS33, MS4A2, MS4A4A, MS4A6A, MS4A7, MSN, MSR1, MT1E, MT2A, MXD1, MXRA8, MYH11, MYH9, MYL9, MYLK, MYO6, MZT2A, MZT2B, NACA, NAMPT, NAXE, NDUFAF8, NDUFB11, NDUFV3, NENF, NFE2L2, NFKB1, NFKBIA, NFKBIZ, NINJ1, NKX3-1, NME1, NNMT, NOP53, NOTCH3, NPC2, NR4A1, NR4A2, NR4A3, NRP2, OCIAD2, ODC1, OLR1, PA2G4, PABPC1, PAFAH1B3, PALLD, PAPSS1, PCBD1, PCOLCE, PCSK1N, PDCD5, PDGFRB, PDLIM1, PDLIM3, PDLIM5, PDLIM7, PEA15, PECAM1, PEG10, PERP, PFN2, PHF6, PHLDA1, PLAC9, PLAU, PLAUR, PLD3, PLEK, PLEKHJ1, PLIN2, PLK3, PLPP2, PLTP, PLVAP, PLXDC2, PMP22, PNRC1, PODXL2, POLD2, POLR1D, POLR2I, POSTN, PPA1, PPDPF, PPIC, PPIF, PPP1R14A, PPP1R14B, PPP1R15A, PPP1R1B, PPP3CA, PRAC1, PRDX2, PRELP, PRMT1, PRNP, PRRX1, PSAP, PTGDS, PTGS2, PTN, PYCARD, PYCR1, QKI, RAB25, RAB31, RAB4A, RACK1, RAMP2, RAN, RANBP1, RARRES2, RASSF4, RBP1, RCAN1, REL, REX1BD, RGS1, RGS10, RGS2, RGS5, RHOA, RHOG, RNASE1, RNASE6, RNASET2, RNF130, RORB, RPL12, RPL18, RPL22L1, RPL3, RPL30, RPL31, RPL36, RPL36A, RPL39, RPL41, RPL6, RPL7A, RPL8, RPLP0, RPS10, RPS11, RPS15, RPS17, RPS18, RPS19, RPS2, RPS21, RPS3, RPS4X, RPS4Y1, RPS5, RPS7, RPSA, RRAD, S100A11, S100A4, S100A6, S100A9, SAT1, SDCBP, SDS, SEC11C, SELE, SELENOH, SELENOK, SELENOM, SELENOP, SERPINA1, SERPINE1, SERPINF1, SERPING1, SERPINH1, SET, SEZ6L2, SF3B6, SFRP2, SFRP4, SGK1, SH3BGRL, SH3BGRL3, SLC2A3, SLC38A11, SLC40A1, SLC45A3, SLCO2B1, SMIM22, SMIM3, SMS, SNRPD1, SNRPD2, SNRPE, SNRPF, SOCS3, SOD2, SOD3, SOX4, SPARC, SPARCL1, SPDEF, SPHK1, SPI1, SPINT2, SPON2, SPP1, SPTBN1, SQSTM1, SRGN, SRSF7, SRSF9, SSR2, SSR4, STAB1, STC1, STEAP1, STMN1, STMP1, STOM, STX11, SULF1, TACC1, TACSTD2, TAGLN, TAGLN2, TBX3, TCEAL9, TCF4, TCIM, TFF3, TGFB1, TGFBI, TGFBR2, TGM2, THAP2, THBD, THBS1, THBS2, THY1, TIMM13, TIMP1, TIMP2, TIMP3, TM7SF2, TMEFF2, TMEM134, TMEM141, TMEM176B, TMEM238, TMPRSS2, TMSB10, TMSB4X, TNF, TNFAIP3, TNFSF13B, TPD52, TPM2, TPM4, TPP1, TPSAB1, TPSB2, TPT1, TREM2, TRIR, TSC22D1, TSPAN13, TSPAN4, TSPAN8, TSTD1, TUBA4A, TUBB2B, TUBB4B, TYMP, TYROBP, UBE2M, UBE2S, UPP1, UQCC3, UQCR10, UQCRFS1, VAMP5, VAMP8, VCAN, VIM, VSIG4, VWF, WWTR1, YBX3, YIPF6, ZEB2, ZFP36, ZFP36L1, ZG16B, ZNF385B, ZNF593
Column: aging-16-205599-s003.xlsx-Active_OS_degs-gene

Paper: PMC10968713 (part 1 of 3)
